Gene lists read by software from the paper's tables and supplementary files (Rummagene). Names were converted to human gene symbols, whatever the organism studied; row order is not kept.

Genes (19): ARFIP1 ARL8B BHLHE41 CD3G CDK13 CYP1A2 DNER GCG HSPH1 KITLG MAPDA MINDY2 MLF1 PBX3 PLPPR1 RGS9BP SLC9A2 UMAD1 VEPH1
Column: 41598_2024_64325_MOESM1_ESM.docx-3-Gene_name

Paper: PMC11176351
